Gene lists read by software from the paper's tables and supplementary files (Rummagene). Names were converted to human gene symbols, whatever the organism studied; row order is not kept.

Genes (12): FLT1, KDR, MMP10, MMP13, MMP2, MMP3, MMP7, MMP9, PPARA, PPARG, TF, VEGFA
Column: pone.0048384.pdf-7-Name

Paper: PMC3485242
